Paper: PMC8977975
Source: Rummagene, which extracts columns of genes from supplementary tables. Genes are given as human symbols even where the study used another organism, and not in the table's order.

Column: JCSM-13-1277-s001.docx-0-Gene
Caption: of myotubes were all performed following standard procedures with detailed information described in the **supporting information**  Figure S1. Amino acids or leucine activate Vps34‐PLD‐mTOR signalling to a similar extent (related to Figure 1) Figure S2. LRS‐UNE‐L enhances amino acid‐induced mTORC1 activity (related to Figure 1) Figure S3. LRS C‐terminal fragment length affects LRS‐UNE‐L interaction with Vps34 (related to Figure 1) Figure S4. Schematic diagram of MTP‐LRS‐UNE‐L and M12‐LRS‐UNE‐L Figure S5. Gating strategy for the analysis of MTP‐UNE‐L + or M12‐UNE‐L + cells (related to Figure 5) Figure S6. Detection of MTP‐LRS‐UNE‐L and M12‐LRS‐UNE‐L in HEK293 cells (related to Figure 5) Figure S7. MTP‐LRS‐UNE‐L did not enhance the size of regenerating myofibres after BaCl2‐induced muscle injury (related to Figure 6)  Click here for additional data file
Genes (7): MYOG PLD1 IGF2 GAPDH PIK3C3 LARS1 HLA-C
